Gene lists read by software from the paper's tables and supplementary files (Rummagene). Names were converted to human gene symbols, whatever the organism studied; row order is not kept.

Genes (318): TOMM7, SYT5, AK1, SLC25A4, POLR2J3, PRKACB, ACSS1, RPL10, TBCA, TUBB3, GNG7, MIF, NME7, NEU1, GALE, GSTM3, EIF3C, CCT5, SQLE, FAH, PIK3CD, RPL39, ELOVL6, ALDH3B1, PKLR, LDLR, CD38, GUK1, CKB, RPL17, GNA11, SULT1A3, PLA2G4A, UGT8, TYMP, RPS24, TEAD1, RPL27A, KIFC3, HAAO, ACSL5, EIF2S1, RPL14, SLC25A21, MGST3, TEAD3, PCYT2, ADSS1, PTGS2, GNG10, GALNT5, HMOX1, PFKM, HMMR, GPX7, GOT1, ISYNA1, INHBE, POLR1H, PLCD1, AKR1C2, TUBB2A, DHFR, GRHL1, GPI, RDH10, CA8, BCAT2, PNPLA4, ALDOA, OPLAH, UAP1, ALG9, DGKG, LIPG, SLC16A1, PIGP, PSMA6, PGM3, SPTLC2, AGRN, CHPF, RPL31, SPCS1, RPL22, EEF1A1, SNRPD1, NME2, RPL36A, EIF5A2, DHCR24, RPS10, HMGCS1, STXBP1, PROS1, UPF2, PAX6, TOMM5, ITPR2, POLR3G, LSM5, EEF1D, PIK3R6, PDXK, FASN, HSD3B7, PRKCD, RPS29, MOCS1, GLIPR1, HSPB1, GAD1, TXNRD2, SRP19, PFKFB4, SDHC, ALDH1A2, ITPKB, GALNT12, GPX1, PCCB, NME1-NME2, PSMA2, RPS23, GSTZ1, NOS3, ASNS, TIMM50, INPP5J, QPRT, EIF4A1, DHDH, POLR2I, MGLL, FBP1, CHST13, PLCG1, ACSM3, RPS7, PYCR1, VAPA, NNMT, PFDN6, CSGALNACT2, MOCOS, PIK3R5, STAR, GAA, NUP37, PIK3R2, NME1, TUBB2B, PFKFB2, FADS1, STX1A, ACAT2, MMAB, EP300, UROD, FTH1, PDHA1, PSMC1, CKMT1B, EXOSC7, AKR1C1, SLC6A8, HAL, GCNT1, MOCS2, STARD4, HSPA1B, CHST11, EPHX2, BST1, SMN1, CPT1C, CBS, DHRS3, SLC44A1, PDE11A, HMBS, TP53, CPS1, PIK3R1, PGAM1, GNAI2, MBOAT2, RPS18, SLC27A5, ALDOC, PFDN4, SPHK1, LSM4, MGAT2, RPS19, FDPS, WARS1, LSM6, PNMT, VKORC1, SDHA, PLA2G12A, APOE, GMPR, BLVRB, FDFT1, IVD, TUSC3, SNRPG, PSAT1, RPL37, ACY1, NAMPT, ADA, PLCB2, GNA15, DHCR7, EEF1G, MLXIPL, POLR2F, P4HA2, HAGHL, MVD, ACSS2, PSMA5, SLC25A1, GDA, VCAN, PMPCA, APIP, CD36, DNAJC19, CA9, AMACR, RPL41, ENPP3, RPL32, RPS15A, GSTM4, GCAT, PLCD3, CA2, CD44, DPYD, ST3GAL1, SEC13, NQO1, PDE4B, PSMD14, BCAT1, SLC44A4, NUDT12, ANPEP, SDC3, PGM1, HIF1A, ITPKA, EIF4E, TRIB3, PC, CAT, ME1, TEAD4, GNAQ, MTAP, PSMB8, LDHA, SMN2, PI4K2A, ALDH1A1, HS3ST3A1, IDI1, PSMD9, MVK, POLD4, SGMS1, SLC2A5, COX17, ENO2, TEAD2, ALDH2, ACSL3, RAP1B, PLD4, CPT1A, HMGCR, PSMA4, RPL37A, HSD17B7, ARG2, B4GALT6, SPCS2, ELOVL7, IPPK, ST3GAL6, CDA, HSD11B1, TBXAS1, PMM1, SEC61G, FHL2, CERK, G0S2, EBP, FKBP9, SLC25A10, GCLM, LPIN3, SEC11A, PHGDH, CKMT1A, CTH, TIMM44, TUBA1C, GNG2, ZFP36, ACY3, HK3
Column: Table_2.csv--Gene_name
Caption: a novel predictive MRPS, which consisted of three gene pairs ( Figure 2C ). **Supplementary Table S2**  Click here for additional data file

Genes (2301): ZHX2, SEMA4C, EED, NCS1, ALDH1A2, SNX9, ETV1, CLDN7, PRMT2IP, DDR1, AQP10, NHSL2, GTSF1, NUDT12, CNBD2, DNAJC12, CDK11A, ACAP1, BOLA2B, TYROBP, BET1, NQO1, MAPKAPK3, DPYD, NT5C3B, PRTFDC1, PI4K2A, PTHLH, ARRB2, MAGEA9B, EFCAB10, RP2, ISOC2, FCGR2A, ECHDC3, C8orf76, MAGEB17, RTN2, CYCS, EMILIN2, SSB, STC2, TMEM45A, INSR, H2BC12, AKNA, CTTN, PLSCR3, CD180, TMIGD2, UCHL5, HOMER1, EAF2, CX3CR1, SH3GL3, SLC44A1, TPSAB1, DNAJB6, STXBP1, GAS7, PDE4DIP, TNRC18, LTB4R, ST7, GCA, CEP295NL, ALKBH6, CCZ1, CTSS, PAGE2B, DDX17, NUDCD2, ERAP2, INSIG1, GPR158, PYCR1, LPO, CFAP68, STEAP1B, ETV5, TNXB, DNAH1, KBTBD3, ASAH2B, PCYT2, SORL1, CLEC12A, RELL1, RILPL2, AIFM2, MYO15B, PLCB2, IL17RA, FDPS, RIPK3, ARL15, MYH9, ARHGDIB, KRT8, MCL1, SPCS1, SUCNR1, UBE2S, RHOC, BIRC5, GSTZ1, HDGFL3, SLC27A5, RBMS1, CCNB2, ACSM3, NUPR1, ZFPL1, HOXB2, NOTCH2, NPIPB3, PDCD6, IKBKG, CD302, DMC1, BAIAP2, PLCL2, AZU1, CSNK2B, S100A9, SEM1, GRHL1, SLC10A4, NAT14, ETFA, MRPS28, BRIX1, TM7SF3, ATP5PO, HMGCS1, IPO4, ABR, SELL, SLC44A4, TPD52L1, H1-0, MGLL, TGFBR3, TGOLN2, FOXL2, MPL, TESPA1, SLC29A2, ARHGAP45, SUN1, SSX2, PAX6, UQCC6, FAM162A, CAMK1D, B9D1, SQSTM1, JUNB, SLC25A1, RPL27A, RBM34, POLR2I, PHGDH, CLEC7A, KMT5A, SQLE, LRRC61, SMIM11, GABRE, ABI2, CREB3L1, MSMO1, SIX5, ADGRV1, GRN, APIP, ESS2, ABCA8, FAM156A, SH3BGRL3, CTH, PTGES3L, GTF2IRD1, SIRPA, SLC16A1, TJP1, RPS24, SLX1B, KCNH2, TBC1D10C, GRB7, MYO1F, CD4, DRAM1, TRIM6, FAM89A, CSF2RA, ZYG11A, TAGAP, DMBX1, POPDC3, TBPL1, TMEM9, PAGE1, PSMA2, NIN, CBS, PRRT1, RAB32, HBQ1, NKG7, NOG, SPNS3, CREM, NPAS1, JCHAIN, IGF2BP1, MECOM, NID1, RHOXF2B, GAGE2A, EEF1G, TOX, C4B, MRPS12, TMOD1, HSD17B7, MRPL22, MRPL53, PTPRH, TPGS2, NPR3, CST7, ATP5ME, IRF8, PEAK3, HMGCR, AHR, PNPLA4, FGFR4, LSM5, SH2D2A, GAGE2E, OGFOD2, CCPG1, ACSL3, IKBKE, TLR4, H3-3A, TSPAN33, TVP23C-CDRT4, STX11, ICA1, LTBP4, RNASEK, EGLN3, ZNF141, S100A10, BCAR1, RNF38, SOX4, DDIT4, STK10, GYPB, CD93, SERF2, PM20D2, FUT4, ARL4C, DYNLT5, CCT5, FDXR, SPRR2D, PPA1, CLEC11A, VKORC1, MTLN, MYO6, POR, MAN2B1, SERGEF, ACOT7, ADGRG5, SLC7A11, PCLAF, PDCD5, H3C15, CPT1A, HLA-DRA, SPC25, RETN, LILRB2, RHAG, PCOLCE, CTSW, ABCB6, LRRC25, IFITM1, DDI2, FGF11, B4GALNT4, LXN, PTPRR, SH2D3C, PLXNC1, ANKHD1, CCDC107, EIF3M, WAS, FSAF1, GATB, DHCR7, PSMA4, FEZ1, MOCOS, S100A8, VEGFA, KIF21A, GLIPR2, FADS1, ATP5MC3, KLF4, HLA-DPB1, MBNL3, SASH3, TOMM6, ITM2C, PDCD2L, SLIRP, AMACR, ATP8A1, STK17B, S100A1, ST6GALNAC1, RPS18, HSPB3, HBA1, CDIN1, H3C10, CD244, GPSM3, JAK3, NOTCH2NLA, APOBEC3B, PARVG, PKP3, ZFYVE28, SMARCA2, ABRAXAS1, FOXL2NB, MRPL38, CSF3R, CLDN12, P2RY13, CIMAP1B, HEY1, KRTCAP2, SUB1, HAND2, NME1, ZNF410, OR51B5, ZNF322, SMAGP, PSMA6, AGAP4, CHST13, PNRC1, HSBP1, NDUFA9, MOCS2, RDM1, C16orf54, STAB1, CSAG2, PSMA5, CHMP4C, GULP1, DNAAF3, PASD1, BCAT1, UPK3BL1, LEPR, SPIN1, IFI27L1, EIF2S1, PBX3, ANKRD39, FCMR, MYRF, PFKM, ARMH3, TMED7-TICAM2, SPTBN2, GDF15, ST3GAL6, TRH, TNFRSF8, MRPS18C, PPBP, SPIRE1, CRADD, VGF, OXER1, GNG10, MAGEA1, MVP, SERPINH1, DHRS3, ZBTB16, PLK1, SNTB1, PSMC3IP, LSM12, ZNF280A, SPATA13, ABRACL, TXNDC2, FHL2, EPHB4, ANKRD37, ATG16L2, NMU, IL3RA, UGT8, E2F6, SNX20, FTH1, ANTKMT, IQGAP2, UBASH3B, HENMT1, CCDC136, TUBAL3, PSRC1, CFH, RAB11FIP4, ZIC2, SERF1B, IL2RG, UQCRHL, CCDC12, LVRN, ADAMTSL5, HLA-E, VEPH1, NCF2, ADA2, PLEKHH2, KCNMB3, SAGE1, FKBP9, RBM20, FAF1, H4C8, CD276, TENT5A, TIMM50, FAM241B, SACK1D, XBP1, FOS, PDGFC, IRS2, HJV, CACYBP, GNB1L, KLF6, GRTP1, EIF4A1, RPL17-C18orf32, FZD4, CCDC50, OGFRL1, TM4SF19, ZNF460, IQCN, KLHL7, SLC13A3, NDUFA3, ELOVL6, TNFSF8, KISS1R, ICAM4, TRIM38, RASGRP2, CHPF, GSTM3, OPLAH, KLF13, SPTA1, COLGALT2, NEU1, GLRX3, SEC11A, TEKTIP1, KCNAB2, DMWD, SPRY4, CD59, NPIPA3, S100A13, PSMB8, RIN3, PGAM1, RDH10, MAD2L2, KIF2C, H2BC17, PECAM1, ERICH2, HLA-DQA1, FAM178B, NQO2, EGFL8, ALDH1L2, CSTA, CYSTM1, ADGRE5, ASAP3, SPINK2, PAG1, CYSLTR1, C1orf35, NOS3, RTRAF, ZNF706, DMPK, AUNIP, CISD1, PACSIN3, SH3KBP1, SMN2, SPATS2L, DLX1, ACTR3C, RNF135, CCNI, GAGE10, TMEM74B, TRAP1, DIABLO, MRPL13, CD79B, LINGO3, ATP2B4, TP53TG3D, DNLZ, SLC7A8, PPP1R14A, PCED1A, MYADM, NXF2B, HOXA10, SMIM1, KCNA3, MAP3K1, SLA2, MAGEA2B, CD48, PXK, H2BC15, VAMP5, IGSF6, SULT1A3, NBPF4, MYCBP2, PLA2G12A, TMEM158, MRTFA, TSPAN32, EFHD1, GNLY, ELOF1, CD2, RIPOR2, G0S2, FBP1, NAA11, ESRRB, ZNRD2, PNCK, TRAF4, LILRA5, LPAR6, ACSS1, ATP5PF, KLHL17, GCSH, TUBA1C, TMEM14B, CD200, ALOX5AP, CEACAM4, PGM3, C16orf95, PFKFB2, SH3RF1, MDFIC, U2AF1, BAALC, CITED2, NDUFS8, ZDHHC20, DYNC2LI1, WARS1, PF4, WDR12, PLEKHH1, NME8, HLA-DMA, SLC12A7, MAGEC1, NTMT1, MS4A4E, SDF2L1, SPNS1, ARHGAP30, CR1L, MXRA7, DCAF4L2, CMC2, TIMP2, MUC19, CFP, PAQR3, MAVS, GNG7, PDCD2, LSR, METRN, HGSNAT, CYTL1, PRSS21, MRPS11, DUSP2, N4BP2L1, CALB1, OVCA2, ATP8B1, NCKAP1, PPP1R9B, KRT19, MVK, MMRN1, PILRA, HS3ST3A1, AKAP13, MAGEB1, IGFBP4, MAML3, GNAI2, NPIPB5, TNFRSF12A, CT45A2, EIF5A2, PTCH1, MALSU1, HSPA1A, SNF8, SOX5, GPR174, ADRB2, TXNDC17, NOMO3, RNASE3, TBL3, MAGEC2, HIF1A, INAFM2, TYMP, SNX8, SEMA4B, FGF13, PHF13, TP53TG3C, RFESD, USP2, MTFP1, IVD, TMEM273, CCR1, ANPEP, VDAC2, S100A4, PCTP, HSPB1, CD320, STAR, C1QTNF4, CD68, PLEK, BCL11A, CCNB1, COX6C, IPPK, ELK3, CMBL, ALKBH2, TAPBPL, MCTP2, MYH10, FBXL13, SLC37A3, WHR1, MEST, TPP1, MAPK15, MYO16, CCDC8, RPL36A, ITPKA, CARD16, RPL14, BCL2L12, MEIOB, ARG2, PRTN3, TAL1, RPL37, BAG3, MYD88, TRERF1, PTPMT1, EMB, HOXA6, C6orf52, PLXDC2, SELENOW, MAP1B, PIK3R5, MRPL55, CCDC74B, CITED4, C18orf32, CSAG1, COX6A1, SPN, F12, TIMM21, PNMA6A, IGF1, VSIG10L, MYLK3, NEBL, SLX1A, ECI1, APMAP, DGCR6, SNX15, HSD11B1, BCAT2, YES1, GCNT1, MYO5A, LIPA, CPLANE1, TGIF1, LPP, PPP3CA, HSD3B7, C3orf80, ISYNA1, LDLR, MFGE8, GAGE12B, EMC6, SMUG1, SPACA6, CAT, HIPK3, FGF2, MDK, SORT1, MUC1, H4C15, SATB1, POTEE, GRIN2D, TCAF2, LRRK1, CELF2, SPSB3, ARHGEF12, CPEB1, COCH, PER3, GCAT, CSAG3, SPIN2B, HSPA4L, TYRO3, ARL17A, SPOCK2, RHEX, RHEB, MZT2A, PC, ADAMTS14, CHLSN, ALDH3B1, RGPD1, DHRS2, TBXAS1, GPR18, SPHK1, NDUFA11, SNRNP25, MT2A, PTGER4, RGS19, CD300LF, RBFOX2, H2AC19, RDH13, LAMA5, CORO1A, CSF1R, SSX3, PSMD14, PPP1R16A, AHNAK, LAPTM5, CDCA7L, CKMT1B, MPP1, RBM28, CASP1, SYCP2L, MTA3, AGAP1, RNASE6, ZC3HAV1L, DNAJC19, CD14, SH3BGR, SALL2, PROK2, GPX7, LIN28B, NDC80, FBXO17, WIPF1, ID1, GPX1, NAP1L1, ARHGAP9, TSKU, NDUFAF2, WDFY4, MT-ND1, ALDH1A1, MAGEA3, CNKSR3, LSM6, MDM4, FAHD2A, YARS1, CYP26A1, TEAD1, H1-2, CDK6, APOO, DNAJC25-GNG10, CDYL2, TFPI, MNDA, IGFBP7, APBA2, IRAK3, COX17, ITGB3BP, DPEP2, TTC24, NECAB3, VAMP8, NOMO2, LRRC42, PCSK9, CYFIP2, MTAP, C19orf38, GYPE, TMEM108, OAS2, CDA, RPS7, CHAC1, SP6, HLA-DOA, WWC2, DNAJB5, C5AR1, CHCHD10, TPM1, SPI1, RUMY2, HOXC9, FRY, TASL, AP3S2, ADGRE1, PFKFB4, IRF5, SLC45A3, XAGE1B, FCGR3A, PCNX1, LOC102724023, DOK3, CCND1, GOLGA6L9, SLA, FLT3, SLC15A2, LYRM4, HSPE1, RRAS2, CA8, EDARADD, SLC22A16, TFR2, POLR3G, S100A12, PTMS, MATR3, PPP2R5C, RTEL1, PEDS1-UBE2V1, HNRNPLL, AKR1C1, SH2D3A, SERPINB8, HOXB9, HAAO, RNF14, H2AC11, ORC4, ENPP3, ACY1, FASN, PECR, TUBB3, MTCL1, NDUFAB1, NFAM1, MAGEB2, FCHSD2, MIPOL1, RUMY1, RGPD2, ARPC4-TTLL3, CCDC71L, CD24, GAGE1, SLC39A4, RGS18, ITPR2, MSTO1, TP53, RAC3, EPN1, SDC3, MFNG, BAMBI, SDHC, MORN4, TLR2, PTK2, DBN1, VNN1, SCAND3, IKZF1, DPY30, FDFT1, ALCAM, NTNG2, ATP10D, TTC7B, CDC26, NAE1, PRAM1, GOSR2, NGRN, CLEC18B, MT1X, DCAF13, ANAPC11, FAM227B, PRAME, KCTD12, RPL37A, HBG1, NIPAL2, WSCD2, GOLGA8B, ACY3, ATG101, RASA4B, FNDC4, PTAFR, SPA17, ITGA4, TP53TG3, SERPINB10, NUDT22, MME, DNAH14, PAN3, CCDC200, PSTPIP1, GYPA, CCNA1, NR4A2, B4GALT6, PALMD, ARL4A, HCST, MSRB3, RASGEF1A, GPHRA, PSAT1, PLCD1, LY86, LGR4, KREMEN1, PIK3R2, OSM, RAB3D, HOXB7, RFTN1, THOP1, TMEM106A, ELAPOR2, SAMD4A, GALNT5, PTGFRN, ANO10, ECM1, EIF3C, GAGE13, ACTR6, PPM1J, IL6R, TOMM5, DCHS2, CFAP20DC, DUS4L, LST1, SERTAD2, TEAD3, SSBP1, ARVCF, SIRPB1, XKR3, RPS19, JUND, PLCD3, PRSS57, NDUFS7, EPS8L1, TP53INP1, NLRP2, EVI2A, HNRNPA1L3, NR2F2, DOP1B, GFI1, LRP3, SSX2B, CD96, ALDOA, PTRH1, SNRPG, FAM184A, TCAF1, AGRN, ELOC, H2AC18, DNAJC17, MRPL35, ZBTB7A, PDLIM4, EPN2, PSMD9, RPL32, TNFSF13B, SIGLEC14, BUD31, ADTRP, SPR, DYNLT2B, HAVCR2, TMEM98, XYLT1, SCART1, MYO1D, SMYD3, C3, UQCC5, FOXA3, F2RL3, CFAP251, DIAPH2, DIRAS3, REXO2, HCK, NDUFC2, RFLNB, PMM1, GOT1, PUSL1, ANK1, MGST3, SPEG, COMMD3-BMI1, SHROOM1, KLF2, HLA-DQA2, GUCY1B1, SYNGR3, SPAG4, SIRPB2, CENPH, TLCD4, SMIM29, TOMM7, DBNDD2, ITGB5, PKLR, SLC25A23, SKP1, KNOP1, EPS8L2, LOC102724594, OLA1, CTSH, CEP43, ARHGAP24, CDKN3, FUT7, NME2, APOE, SKIC8, NPIPB4, CLEC5A, NOTUM, AOAH, EBLN2, PPIC, GCHFR, BANK1, GIMAP6, HIRA, ATOX1, TMEM231, ANKRD44, ADAMTS3, PLPP5, SFXN3, GDA, PNMT, NDUFAF5, ENO2, ASPH, ABHD16A, RUNX2, PLCL1, GNL3L, GLRX2, KRT10, SULF2, KLF7, ISL2, LPXN, SLC25A21, SMAD6, FCAR, ERP27, HLA-DPA1, SNAP47, BLVRB, IGLL5, STAT6, REDIC1, CD74, SPDYC, VSTM1, FAM107B, SLC9A7, DEPTOR, CPED1, POLR1G, TMEM191C, WDR13, GCSAML, SCG3, RPS29, ATP5MF, IRF2BP2, TBX1, CERK, AMN1, ITGB2, FYB1, NME1-NME2, SPRED1, RRAGD, PROM1, HES6, KLK13, TXNRD2, LPIN3, LAX1, PIK3AP1, IGSF3, KLK1, SMCR8, ZNF215, NAA10, KBTBD11, NEK2, STARD10, SNCG, REEP6, GIMAP4, CMSS1, RLIG1, MAD2L1, TEN1, GTF2H2, FAS, DRC4, CCDC69, TRIM7, PDE11A, QPRT, SLCO2B1, TFEC, IFFO1, RAD54B, PDXK, DMD, VAPA, NECTIN1, DENND1C, SV2A, INPP5D, TMED3, ZNF439, P3H3, SYNJ2BP-COX16, MRAP2, UBE2J1, MNAT1, F8A1, OGT, NUF2, NLRP3, RPS23, P4HA2, SRI, APPL1, RAB37, SARNP, CD3E, CGAS, TM2D3, SMTN, SLC37A1, MKRN3, MRPL36, HAL, ISY1-RAB43, THEMIS2, H2AC8, EVI2B, PPFIA4, NDRG2, FAM204A, ZNF516, MT-ATP8, AMIGO2, ST3GAL1, TTC7A, PIGP, NFKBIZ, CFD, GTF2IRD2, DPYSL2, TOM1L1, SLC6A8, ITGAX, TGFBRAP1, FOSL2, CIITA, AK1, EEF1D, RUNX1, FGFR3, VAV3, HRH2, BHLHE40, CA2, ICAM5, SWI5, PIF1, MT1G, ARL6IP5, SIRAL2, SCOC, TOP3B, AKAP19, KIF5A, AGTPBP1, TMEM177, ARL11, ECE2, FADS3, DMKN, SORBS1, POLR1H, FCER1A, THAP3, UPF2, LAMB1, RAN, ANAPC10, ACTR3B, HMX3, RHOXF2, ARHGEF6, NBPF1, RPS27L, HK3, CAPN12, RUMY3, CLIC2, FGGY, LILRA1, CRYAB, PRSS16, NXF2, GTF2A2, AIF1, TNIK, GIMAP2, TMEM54, ZNG1E, TMEM258, CT55, COL24A1, ARHGAP21, JPT1, GIPR, DUSP9, CTSL, RPL39, CELSR2, BNIP3, MRPL2, RASA4, MRPL42, SERPINA1, HINT2, LHX6, PAGE5, KIAA0930, RABGEF1, GZMA, ZFP36L2, NCAM2, CTAG2, POLD4, VCX3A, CKMT1A, GAD1, CASP4, MRPL40, DUSP1, COX20, AK4, GET1, ACSS2, HMBS, FLI1, MYO1G, TTC39C, CD84, DOCK10, GIPC1, ASIC4, GSTM4, EFNA3, PBXIP1, TMEM141, RHD, HGF, LDHA, DENND2D, DES, LIMD2, P2RX7, ALDOC, MPEG1, GBP3, UBL5, MFSD1, AGAP3, IFI16, FAAH, CDK1, ADAMTSL4, GRID1, AARSD1, MAST1, PARP10, VOPP1, ATP5MJ, UBE2V1, CPZ, GNAQ, TMEM237, CYB5R2, IL1B, TTC4, NME7, KRCC1, DHDH, GOLGA2, KLRB1, NUP62CL, ETFB, PRELID2, ATP8B4, GMIP, EEF1A2, RBIS, SYT5, GSAP, CYBB, MEF2D, S100Z, CDIP1, AURKAIP1, SDHA, KAZN, SPATC1L, SLC30A10, BMP2K, MIF, PLXNB2, ENY2, HBS1L, DHFR, CDC45, GALE, AMHR2, SAMHD1, MT-ND6, ORC6, DHRS11, CDC42EP1, MRPS33, EPDR1, ARSD, KLF1, CIB2, HDDC3, ADGRG1, C11orf98, RAB7B, PTPRS, MT-CYB, ABCB8, AGAP2, CYB5A, ASB3, NUP37, NUDT4B, ZDHHC19, RNF125, FBXO5, PRRG4, ME1, EPB41L5, MS4A6A, PTPN6, MAGEA2, TNNI3, CPA3, ZNF280B, PATZ1, CCZ1B, PLA2G4A, C4A, PRSS8, ATP5PB, IMMP2L, PBK, DBNDD1, APBB1IP, HDAC2, CMTM6, DLK1, ZNG1A, ZNF506, NDUFB1, CALHM6, FAT1, MRPL46, PADI4, RAB34, SERPING1, NUDT6, HBZ, OR2B6, CAV2, UQCRQ, KCNK17, CNPY3, RAB44, MYCL, PIN4, STRIP2, CD1D, RHOBTB3, ZMAT1, GCLM, CPS1, EP300, MBD5, TBC1D7, FGL2, KLHL9, HBB, SLFN11, PKD2, SULT1A4, EIF3CL, RCL1, VSIR, RAB11FIP5, HDDC2, OTUD7B, GABRG3, A1BG, UBA7, HLA-C, MAPRE3, CTNNAL1, MRPS22, NUDT4, TRIM22, ACAT2, EFHD2, COX4I1, MRPL52, ZBTB38, SRGN, HEATR5B, ADD2, PMP22, ZNF23, NDUFB8, MZB1, IGF2BP3, PHB1, TSC22D3, FAHD2B, UBTD2, RPS10-NUDT3, HLA-A, NRROS, RAD51C, ATP5MG, TSPOAP1, CSGALNACT2, SAMD9L, EBNA1BP2, CCDC97, MAGEA12, ZNF695, MYCN, GPRC5C, AFDN, KIFC3, DOCK5, SHTN1, NDUFAF4, SOCS2, KLHL27, ERG, TMEM134, OTULINL, EEF1E1, MS4A7, ZFP36, ILK, SNRPD1, UROD, RUMY4, MRPS23, ZBTB4, TMEM116, PSMG1, PKIB, MEIS2, MRPL12, PIK3R6, SPCS2, NACA, ANXA2, INO80D, H2AC13, PSMG4, CTU2, ITGA6, MXRA8, TEX15, EBP, C3AR1, GLB1L2, TXK, SERPINB1, TUT1, TSTD1, DLG3, OSR2, F13A1, SLC17A7, TUBB2B, TEX19, PIK3CD, FCGR2B, ATF5, LYST, PAK1, PPIE, CDR2L, RHOB, TSPAN2, NOSTRIN, OARD1, RANBP1, MAGEA8, SLC67A1, HSPA1B, ZNG1F, PITX1, ZNF185, MRPL48, DPH6, SOHLH2, SLC12A5, RASAL3, TUSC3, RPP21, P2RX1, SLC25A4, AK6, INO80C, RELN, SYT11, CD99, XAGE1A, KCTD7, ETV6, TREM1, PROS1, GRIK5, CD300C, TATDN1, JAG2, YIF1B, SIX4, IFI30, RAB6B, DNAJC6, RPS15A, FOSB, PDXP, GPR141, PRKACB, MAG, CD86, P2RY8, RNF157, BASP1, FNBP1, RPL39L, FCRLB, CD80, TRAPPC4, RPS10, ALG9, FLNC, INPP5J, PTGES3L-AARSD1, AIDA, VCX, PIR, C4orf33, MVD, ZC3H14, PLAC8, GRK2, S1PR4, CYTIP, SH3BP5, PTGS2, MAP2K3, SARS2, LSP1, DGKG, RNASE1, CMC4, GMNN, EFCAB11, RHBDF2, MAMDC2, CYP51A1, OSCAR, EXO1, NFKBIA, NDUFA5, HAUS7, SNX25, MDP1, FMR1NB, CCNK, KALRN, PNMA8A, ANKRD9, LILRB1, GLIPR1, METTL5, CXCR4, SHOX2, HOXA9, ITGAM, RAB13, SOD2, PALM3, FCER1G, C11orf21, RPL41, CKB, MEGF6, HTATIP2, PRG2, IL7R, ETS2, ID3, NDUFA7, RGS2, NAMPT, TMEM170B, TRPM4, ZNHIT3, AZI2, KRT18, FCN1, ITGAL, PLEKHJ1, NLRC5, GPR183, H4C14, MND1, USF3, SYK, RHCE, CD300E, EML2, TIPE2, MAGEA6, APP, CD34, TLE2, DEUP1, PTTG1, RGCC, RAI14, CA11, ZNG1B, MGAT2, TXNDC5, MTHFS, RNF144B, BOLA3, PHF19, ARL6IP4, GMPR, SAXO2, CENPS, SPTLC2, C17orf75, SSX2IP, SLC12A6, CYREN, GPI, SMIM30, DENND11, HBE1, PHLDA2, NCALD, FGD3, LY75, FES, ARHGAP6, MTCP1, CCR10, MRPL21, KCNK1, TEDC2, PRELID1, TUBB2A, PPFIA3, COX7B, CD79A, ANAPC15, MAP4K1, BAIAP2L1, BIN2, ZBTB9, TRIP10, ASNS, GALNT12, ERLIN1, NEDD8, NTRK1, IMMP1L, ITPKB, AGO4, ALDH2, MOB3A, MYL4, RFC4, ADGRD1, RPL22, CD38, BOLA2, TRIM26, CD36, GNA15, PARP15, ETV4, COQ3, EXOSC7, NEURL1B, SLC2A5, H3C2, DDX47, ROR2, NTPCR, LRCH2, CPVL, SCIN, STX1A, PTP4A3, GAL, UBXN10, CCL5, FAH, ZNF362, CDCP1, NDUFB5, ATP5IF1, ADSS1, GTPBP10, POLR2F, MORN2, BRF2, CDC42BPA, FBXL16, SLC17A9, CSMD1, NDUFA13, LGALS9, TMEM220, TDRKH, RPS19BP1, COA6, CEBPD, CPXM1, UQCRB, LIPG, EPHX2, OSGIN1, CFAP161, HMOX1, MAGOHB, IDI1, B4GALNT1, HOXB8, GATA1, RASSF2, PRKCD, TRIP13, MCRIP2, ARRDC5, CYTH4, BTG2, CXCL11, ORAI1, POU2F2, GNG2, HSH2D, BCL2, PLS1, INHBE, CHEK1, TRAPPC2L, PDLIM5, HRC, ELOVL7, HIGD1A, MMP17, AIG1, TGM2, SEC13, CD44, CEP57L1, OSBPL6, HES1, ACAD11, UQCC2, BRD10, ADAM28, PIMREG, DNTT, SACK1A, BUB1, FCGRT, RFPL4B, CCND2, CCL26, RNF182, HLA-DRB5, PDGFA, RUNX3, ZNF775, CETN3, SHANK3, BACC1, SNTA1, CKS1B, PSMC1, KIT, MIS18BP1, STK38, CLEC1B, NDUFB2, ARHGEF25, RNASE2, LAT2, PLEKHA4, HEPH, ELANE, LAIR1, PRDX2, FGR, PPAN, ZNF311, MSL2, CAMTA1, MPDZ, STARD4, TAF10, HSF4, SDHAF3, BBC3, UFD1, GNA13, TRAPPC5, PRDM8, ANK3, HBG2, CHCHD6, SH3BGRL, SFXN1, IL23R, ZNF593, WNK4, DSG2, CERKL, TRIB2, PLCG1, H2BC12L, SCIMP, DOCK9, SSX1, OTX1, RXFP4, SMN1, CCR2, RAMACL, NPIPB12, GRAP2, SPTB, H2BC11, GTF2H4, GPHRB, CCL2, PTGR2, BCL2L2-PABPN1, SGMS1, PYURF, C8orf88, CAVIN1, SCD, HLA-DMB, BUD23, MRPL23, TGFBR2, RHPN2, POLR2J3, C15orf40, CD3D, TNFSF9, BTBD6, LRP12, MLF1, GPR27, RAP1B, NES, FAM177A1, RIGI, MYL6B, MPC2, RNF207, GAPT, TRIP6, BEX3, H4C11, PFDN4, TBX18, MOCS1, CD37, BST1, PPIA, MPO, MAFB, NDUFV2, ELF1, CENPA, FOXN3, ASH1L, CDC6, RPL31, ADA, TMEM71, PLD4, FN1, RAP1GAP2, SAMD9, MINDY4, LRRC8E, PTGER3, TSPYL6, HOXA5, CENPN, CRYBG1, RALGAPA2, DTWD1, THOC3, MVB12B, HAGHL, SPMIP3, PARD3, OR51B4, PARP4, ZNF518B, PREX1, SLCO3A1, EHD2, SLC16A7, FOXH1, AKR1C2, SEC61G, ZCCHC9, EIF4E, FUNDC2, BEND7, SMARCE1, ZNF302, VCX3B, HLA-B, SRXN1, NARF, HACD4, HSPE1-MOB4, NEDD4L, SEMA4A, PHLDB1, DTX3L, ACSL5, GTF2H2C, PIK3R1, CCDC116, GBP4, SOSTDC1, APLP1, CEBPA, TNNT1, TMEM52, CHMP4A, ZFPM2, TIMM44, GSDME, GADD45A, P2RY2, C1orf162, CNN1, NREP, DDT, IL23A, DHCR24, PDE4B, SRP19, CT45A10, CSF2RB, EPCAM, PKMYT1, POP4, C1orf159, CFAP298, GUCY1A1, GNL1, LCP1, GABARAP, NHEJ1, CPT1C, CTCFL, CDC25C, IGLL1, YDJC, HMMR, DBF4, ECI2, TTYH3, VWDE, UQCRH, PPP1R14C, SMIM12, IER3, TAPBP, GOLGA8A, TNS3, PWP2, NNMT, UAP1, SELENBP1, CTXN1, SYNE3, HTD2, SSH3, CMTM7, MT-ND5, SLC25A10, PLXNA1, MRPS24, NDFIP2, MIA2, ZSCAN32, ATP5MC1, CTSG, EEF1A1, EPAS1, RAB3IL1, MMAB, RFX8, HMGB3, PLEKHH3, CD81, CPNE7, ENG, DUSP6, HLA-DRB1, ELMO1, PLXND1, FAM114A1, CDC20, NT5DC2, CHCHD5, PTPRE, LMNA, ATP5PD, PARP8, SELPLG, PCCB, TMC8, BATF2, RPL10, MLC1, PTPN22, ARMH1, AIRIM, RAB23, SLC18B1, PMPCA, VCAN, HIC2, THRB, SELENOM, TRAF3IP3, ETS1, UBE2C, GET4, TMPRSS4, TRIB3, TRIO, ANKS6, BAG2, FAAP20, H2AC25, CENPL, NLRC3, HAT1, UBE2V2, GNA11, CDCA3, KLHL6, ACVR2B, RAP1GAP, ITGA9, SATB2, THAP7, LYZ, GAA, IL40, NBPF6, TMEM191B, HAUS8, KAZALD1, TEAD2, GUK1, MYEOV, CMC1, BOLA2-SMG1P6, NCF4, ZNF595, PFDN6, CHST11, TNFRSF10D, MAGI1, AFF3, CCDC74A, TRIB1, C22orf39, NPIPA8, ZBED3, MBOAT2, CTSO, IFI44, COMMD4, PDHA1, LSM8, FDX2, LINGO1, PTPRC, UQCR11, COA1, MTFR2, PCSK6, TBCA, PGM1, GIMAP7, FBXO27, LSM4, MZT2B, FN3K, APOC1, APOL6, PCGF2, HLA-DQB1, RPL17, DENND3, PYHIN1, SEMA4D, RWDD3, EGR1, RNF8, LAPTM4B, DNPH1, ATP5MF-PTCD1, SVIL, NPM1, BTNL9, CA9, LATS2, CDCA2, MLXIPL, TEAD4, NPIPA1, DOCK6, PTGER2, HECA, RPA3, AURKA, FUT1
Column: Table_1.csv--Gene_Name
Caption: (26, 27). The characteristics and clinical outcomes of the three cohorts are listed in **Supplementary Table S1**  Click here for additional data file

Genes (67): MIF, ALDH2, NME1, SLC2A5, PGAM1, QPRT, G0S2, VKORC1, CDA, ANPEP, CAT, HMMR, PDE4B, FAH, GPX1, STAR, SPTLC2, CD38, FBP1, BST1, BCAT1, PTGS2, APIP, PCCB, ASNS, GPI, CA2, WARS1, NAMPT, PGM1, ZFP36, UAP1, HMBS, POLR2I, SGMS1, MGLL, DPYD, GLIPR1, GCNT1, VCAN, TUBB2A, FTH1, HK3, FADS1, DHFR, CD36, PRKCD, PLA2G4A, ACSM3, GMPR, HAL, BLVRB, SLC25A1, HMOX1, HIF1A, GPX7, CSGALNACT2, GAA, PRKACB, TBXAS1, NEU1, LSM5, HSPB1, ADA, ALDH1A1, ISYNA1, GNA15
Column: Table_3.csv--ID
Caption: age, gender, FAB classification, FLT3 mutation, IDH mutation, blast cell, and WBC count in **Supplementary Table S3**  Click here for additional data file

Paper: PMC9247176
